Paper: PMC11539250
Gene lists read by software from the paper's tables and supplementary files (Rummagene). Names were converted to human gene symbols, whatever the organism studied; row order is not kept.

Column: main.nxml-Table_1-Gene
Genes (10): TOP2A BUB1B BUB1 CCNA2 CCNB1 CCNB2 CDK1 CDC20 AURKB KIF11

Column: main.nxml-Table_1-Gene_1
Genes (10): RAD51 TOP2A CCNB1 MCM2 CCNA2 CDC20 CENPA CDK1 ASPM BUB1
